Paper: PMC12418475 (part 2 of 2)
Gene lists read by software from the paper's tables and supplementary files (Rummagene). Names were converted to human gene symbols, whatever the organism studied; row order is not kept.

Column: mmc4.xlsx-FR6-Gene_names
Genes (219): ACSF3, ADGRA3, ADGRL1, ADM5, AGO3, ALOX5, ALYREF, ANKRD55, ARHGEF26, ARHGEF28, ASB18, ASPSCR1, ATP2A3, ATR, BACE1, BBS5, BOD1L1, BRD9, BTBD7, C10orf105, C5orf46, C7, CACNB2, CAMSAP1, CCDC62, CCDC88A, CCM2L, CCNC, CDKL3, CENPF, CFAP57, CGN, CHD6, CHGB, CHST12, CHST7, CKAP2L, CNBP, CRELD1, CRIP1, CRISP3, CST1, CYP2R1, CYP3A5, DBH, DEFB107A, DGKK, DHX16, DNAH9, DNAI1, DRC4, DST, EDC4, EDN1, EIF2AK4, EIF2S2, EWSR1, FAABTP, FAM135B, FANCC, FBXL13, FGD1, FNBP4, FUS, GALNT5, GPM6B, H3-3A, HEPHL1, HIVEP3, HJURP, HMOX2, HNRNPA3, HNRNPK, HNRNPR, HNRNPU, HNRNPUL2, HUWE1, ILF3, IMMT, INA, INAVA, IQCF1, IQGAP1, ISM1, ITGA8, ITGBL1, KANK3, KDF1, KHDRBS1, KHSRP, KIF21B, KIF26B, KIN, KPNA2, KSR1, LAMA3, LAMC1, LARGE2, LARP1, LASP1, LECT2, LHFPL6, LRP2, LRTM3, LUC7L2, MAN1B1, MAP3K10, MFHAS1, MPLKIP, MROH7, MYO19, MYO1G, MYO5C, MYO6, NAB2, NFKBIL1, NLRP12, NLRP13, NRF1, NRIP3, NUCLEOLIN, NXPE2, OTUD1, P4HTM, PABPC1, PABPC4, PAIP1, PCDHGB6, PCNT, PHACTR1, PICALM, PLEKHA6, PLEKHG5, PLG, PLGLB2, PPP1R12A, PPP1R3A, PPP1R9A, PPP2R2A, PQBP1, PRDM15, PRELP, PRICKLE2, PROZ, PRRG1, QSOX2, RAB1B, RAB3GAP1, RBM15, RBM33, RBMX2, RFX5, RHBDF2, RIC1, RNF168, RNF169, RNF216, ROCK1, RPS21, SAA4, SACS, SCAMP1, SCN10A, SCNN1G, SCUBE2, SFPQ, SFSWAP, SIN3A, SKOR1, SMCHD1, SMTN, SOX6, SPATA31G1, SPHKAP, SPRED1, SPTAN1, SRRM5, ST18, STIL, STIM1, STK4, STMND1, STOX2, SYCP2L, SYNGAP1, TAF15, TAF3, TAF7L, TBX1, TCOF1, TENM1, THRAP3, TICRR, TOPORS, TRANK1, UBN2, USH1G, USP24, USP36, USP9X, VWA5B1, WASHC5, XKR8, ZBED11, ZBTB12, ZC3H13, ZC3H8, ZNF229, ZNF316, ZNF425, ZNF555, ZNF57, ZNF629, ZNF678, ZNF738, ZNF766, ZNF835, ZNF850, ZSCAN20

Column: mmc4.xlsx-FR7-Gene_names
Genes (251): ABI1, ABLIM2, ADAM18, ADAMTS1, AKAP11, ALPK2, ANKRD11, ANKRD26, ANKRD36B, APBB1IP, APC, ARHGAP12, ARHGAP8, ARPC2, ASH1L, ATP8B4, BMPR2, BNIP2, BRD1, C1orf141, CABP1, CACNA1B, CAMTA2, CARS1, CASP1, CCDC172, CCDC177, CCDC185, CCDC7, CCDC86, CCP110, CCSER2, CDH11, CDR2, CDR2L, CEP295, CFAP43, CGN, CGNL1, CHCHD4, CHTF18, CLPB, CLVS1, CNTRL, COL5A3, COLEC12, CORIN, CRACD, CUX1, CWC22, CYP4V2, DAZAP1, DCBLD1, DCLRE1A, DCP2, DEFB115, DHX38, DHX9, DICER1, DNAH9, DTNB, EDIL3, EEF1A2, EFHB, EIF3D, ELMOD1, EMCN, ENAH, EPHA3, ERP29, EWSR1, FAM186B, FANCE, FBXW7, FHL5, FIGNL1, FLT4, FSD1L, FUS, G3BP1, GAR1, GFER, GIMAP4, GOLPH3, GRID2, GUCA1A, H3-3A, H3-7, HAP1, HEBP2, HIVEP2, HMGN5, HMMR, HNRNPR, HNRNPU, HNRNPUL2, HPS3, HSPA4, HSPA5, IFT172, IGF2R, IGHMBP2, IRAG1, KDM5C, KIF1C, KIF4A, KIF7, KIFC1, KNDC1, LAMC2, LRFN2, LRTM3, LYPD8, MAP1A, MAP7D1, MED12, MED12L, MITD1, MMUT, MOSPD2, MROH2B, MRPS5, MTFMT, MYH16, MYO7B, NBPF3, NCKAP5L, NDST1, NECTIN1, NES, NKX6-1, NLRC5, NOBOX, NT5DC2, NUP188, NWD2, ODAD1, OR4F15, OSBPL8, OSCP1, P4HA3, PABIR2, PABPC3, PABPC4, PABPN1, PAEP, PATZ1, PCOLCE2, PDHB, PGK2, POC1B, POLR3D, PSMC1, PSPC1, PTPRC, PTPRO, PXDN, RAB11FIP2, RAD9B, RAI2, RASSF3, RASSF4, RBM3, RBM42, RBPJL, REXO1, RIMS2, RPAP3, RPL4, RPS12, RPS27A, RSPRY1, RTN3, RUFY4, SACK1F, SETD4, SFPQ, SFSWAP, SGO2, SH3PXD2B, SHOC1, SIM1, SLC30A2, SLC36A1, SLFN11, SLITRK5, SLTM, SLU7, SMARCD2, SMC4, SMIM7, SNRPB, SON, SP110, SPATA31F1, SPECC1L, SPRED1, SPTAN1, SPTBN4, SRXN1, SUZ12, SVEP1, SYNCRIP, SYNE1, TAF15, TAX1BP1, TDRD15, TEX22, TFG, THOC2, TMEM198, TMEM87A, TMPRSS11E, TNRC6B, TOGARAM1, TOLLIP, TOMM70, TRIM24, TRIP10, TRPV1, TSLIG3B, TTN, TULP3, TYRO3, USP8, UTRN, WDR33, WDR87, WFS1, WIPF1, XKR4, XRCC5, ZBTB21, ZMYM2, ZNF157, ZNF165, ZNF20, ZNF236, ZNF251, ZNF268, ZNF284, ZNF311, ZNF347, ZNF41, ZNF491, ZNF496, ZNF586, ZNF696, ZNF721, ZNF837, ZSCAN5C

Column: mmc4.xlsx-Kme1-Gene_names
Genes (320): ABI1, ACACA, ACKR3, ACP1, ACTA1, ACTN4, ADAMTS18, ADAMTS9, ADGRL1, ADGRL2, AFDN, AFF1, AFM, AGBL3, AKAP11, ALOXE3, ALPK2, ALS2, ANKRD11, AP3D1, APBB1IP, APC, APIP, APPL1, ARGLU1, ARHGAP12, ARHGEF18, ARHGEF6, ASH1L, ASXL3, ATOSA, ATP5F1A, AXDND1, BCAS2, BEND3, BMS1, BNIP2, BOD1L1, BRWD3, BSN, C18orf54, C1orf141, CAMSAP1, CASP1, CCDC124, CCDC177, CCDC191, CCDC81, CCL21, CCNF, CCNL2, CCP110, CCSER2, CD300LF, CDH9, CDR2, CEP295, CEP350, CEP57, CEP89, CEP97, CFAP47, CGN, CGNL1, CHD6, CHD7, CHRD, CHST3, CLDN10, CLUL1, CMBL, CNOT12, COL5A3, COL6A6, CORIN, CPAP, CPSF2, CRIM1, CRYBG3, CSPP1, CUL4B, CWC22, DCLRE1A, DDX46, DDX50, DEFB115, DENND3, DHX38, DIDO1, DNAH17, DYNC1I1, E2F7, E4F1, EDIL3, EFHB, ELOVL4, EMC1, EPHA3, FAABTP, FAIM, FAM111B, FAM186A, FBXW7, FGF10, FLT4, FNBP4, FOXN3, FSD1L, FYN, FZD8, GCM2, GFI1, GLIPR1L2, GLIS2, GOLGA6L2, GOLPH3, GRHL2, GSPT2, H3-3A, H3-7, HAP1, HEBP2, HIRA, HIVEP2, HSPA4, HSPB1, IFI16, IGHMBP2, IL16, ILK, INPP5K, IRAG1, IRS1, IWS1, KAT6A, KDM5C, KIAA0825, KIN, KLC1, KMT2A, KNL1, LAMA3, LAS1L, LCT, LRTM3, MAMLD1, MAP1A, MCRS1, MED12L, MIB1, MINAR1, MITD1, MPHOSPH10, MPND, MTDH, MTUS2, MUC5B, MYD88, MYEF2, MYH7B, MYO15A, MYT1L, NAA15, NBPF3, NDST1, NEB, NEDD8, NLGN2, NLRP12, NOP16, NPNT, NSD3, NUFIP2, NUP210, OBSCN, OCRL, OLFML2B, OR4F15, OSBPL8, OSCP1, PATZ1, PDCD11, PER3, PGK1, PGK2, PGM3, PHF3, PHTF2, PLEKHG5, POFUT2, POLR2B, PPL, PPP1R10, PPP1R26, PRDM1, PRDM10, PRDM15, PRDM2, PRKAA1, PRKCD, PRODH, PRPF39, PRRC2B, PRSS27, PSMB1, PSMC1, PSMC3IP, QRFPR, RAI2, RALGAPA1, RAPGEF2, RAPGEF5, RAPH1, RFC1, RNF8, RPGRIP1L, RPN1, RPS12, RPS27A, RPS6KA2, RSPH4A, RTL5, SCGB1D1, SCN1A, SELP, SENP5, SERPINA5, SETD2, SETD4, SFSWAP, SGO2, SH3KBP1, SHROOM4, SLFN11, SMC2, SMC4, SMIM7, SMNDC1, SNUPN, SOX11, SPATA13, SPRED1, SPSB3, SRRM1, SSTR2, STMND1, STOX2, STXBP3, SUZ12, SVEP1, SYNE1, TAF12, TANC2, TAS2R9, TASOR, TAX1BP1, TCEAL4, TCOF1, TENM1, TGOLN2, THOC2, TMEM198, TMEM87A, TNIP2, TOLLIP, TRIM24, TRMT112, TSEN54, TSGA10, TSHZ1, TSPYL4, TTC3, TTN, TUBB8, TULP3, UACA, USP16, USP45, USP53, USP7, USP8, VAPA, VCP, XPC, YIF1B, ZBTB21, ZBTB48, ZDBF2, ZFP62, ZFP69, ZFR, ZKSCAN8, ZNF20, ZNF236, ZNF268, ZNF284, ZNF320, ZNF358, ZNF404, ZNF407, ZNF430, ZNF433, ZNF501, ZNF502, ZNF565, ZNF606, ZNF608, ZNF611, ZNF614, ZNF674, ZNF681, ZNF695, ZNF696, ZNF699, ZNF711, ZNF761, ZNF837, ZNF844, ZSCAN32, ZSCAN5C

Column: mmc4.xlsx-Kme2-Gene_names
Genes (297): ABCA13, ACTN4, ADAM18, ADAMTS7, ADGRB2, ADGRL1, AGBL3, AHSA1, AKAP12, ALDH3B1, ANKRD11, ANKRD22, ANKRD26, ANKRD30A, ANXA2, APC, AR, ARHGEF26, ARID5B, ARPC2, ATG4C, ATP8B1, ATXN2, BACE1, BBS10, BBS5, BBX, BCAS2, BMS1, BRD1, BRD9, C18orf63, C1S, C3, C3orf62, C7, CABP1, CALD1, CAMTA2, CAND2, CARS1, CAST, CCDC124, CCDC7, CCDC88A, CCNF, CD247, CDHR1, CENPF, CEP162, CFAP210, CFAP65, CHCHD4, CHD4, CHD6, CLDN10, CNTRL, COLEC12, COP1, CPSF2, CRY2, CRYBG3, CSNK1A1, CTCFL, DDX3X, DEFB107A, DEFB115, DGKH, DHX38, DICER1, DNAH12, DNAH9, DNAI1, DNAJB7, DSCAML1, DST, DUOXA1, DYNC2I1, ECPAS, EEF1A2, EFCAB8, EFHB, EIF2A, EIF2AK4, EIF2S2, EIF3I, ELMOD1, EMCN, EPGN, ERBB2, ERRFI1, FAM171B, FAXDC2, FBRSL1, FGF10, FHL5, FKBP15, FKBP4, FRG1, GALNT5, GFI1, GIGYF1, GIMAP4, GJB5, GNL1, GON4L, GPR158, GPR37L1, GUCA1A, H3-3A, HCCS, HIRA, HIVEP2, HMGN5, HMMR, HOMER2, HUWE1, IDH1, ILF2, ITFG2, IWS1, JADE1, KIAA1328, KIF21B, KIF5B, KIFC1, KLC1, KLF13, L1CAM, LAMA1, LAMA3, LOXHD1, LRP6, LRTM3, LYPD8, MACF1, MAEL, MAML1, MAP1A, MAP3K4, MCTP1, MDN1, MEIOSIN, MIA3, MIB1, MINAR1, MIPOL1, MOSPD2, MROH2B, MTFMT, MYH9, MYO18A, MYO5C, MYO7B, NASP, NCEH1, NCKAP5L, NDP, NFXL1, NKX2-1, NLRC5, NLRP13, NOBOX, NOC2L, NOL10, NRAP, NUCKS1, NUFIP1, NUFIP2, NUP210, NWD1, OR4F15, OTUD6A, PABIR2, PAPPA2, PCNT, PEDS1, PIGT, PLB1, PLD1, PLG, PLGLB2, PPP1R12A, PPP1R2, PPP1R3A, PRDM10, PRDM16, PRKAA2, PRKCD, PRSS27, PSMB2, PWWP2B, RAB3GAP1, RAVER2, RBM11, RBM33, RBMX2, RD3L, RPL3, RPL4, RPS27A, RYR2, SCAF1, SETD2, SH3PXD2A, SH3PXD2B, SKOR1, SLC20A1, SLC22A23, SLC30A2, SLC36A1, SLTM, SLU7, SMC2, SMCHD1, SMLR1, SMOC2, SOX5, SP110, SP4, SPAG9, SPATA1, SPATA13, SPATA31F1, SPATA31G1, SPDL1, SPEN, SPHKAP, SPTAN1, STK33, STOX2, STX17, SYNE1, TAF3, TBX1, TECPR1, TERT, TGS1, THRAP3, TIMM10, TMEM87A, TNRC6B, TOPORS, TRIP10, TRPV1, TSLIG3B, TTC21B, TTN, UACA, UBE3A, UBQLN3, UNC45A, USP48, USP9X, VCP, VEZF1, VIRMA, VPS13D, VPS54, VSX2, WDR47, XAGE1A, ZBED11, ZBTB16, ZBTB35, ZBTB38, ZC3H6, ZCCHC3, ZFHX3, ZFP69, ZGRF1, ZMYM2, ZNF100, ZNF14, ZNF154, ZNF20, ZNF208, ZNF25, ZNF264, ZNF268, ZNF407, ZNF41, ZNF425, ZNF469, ZNF48, ZNF480, ZNF501, ZNF511, ZNF578, ZNF614, ZNF630, ZNF729, ZSCAN2, ZSCAN22, ZSCAN30, ZSCAN31, ZSCAN32

Column: mmc4.xlsx-Kme3-Gene_names
Genes (293): ADAM23, ADAMTS18, ADAMTS9, ADAMTSL1, ANKRD34B, ANKRD36B, ANKRD66, APC, AR, ARHGAP5, ARID5B, ARMC10, ARNT, ARSK, ATOSA, ATP2B2, ATP8B2, ATXN2, AXDND1, BACE1, BICD2, BOD1L1, C18orf54, C1S, CALD1, CAMSAP2, CASP8, CASP8AP2, CATSPERT, CCDC172, CCDC73, CCNB3, CD55, CD99L2, CDC25B, CENPC, CENPE, CEP112, CEP192, CEP57, CFAP54, CHD9, CLEC1A, CNPY3, COL4A3, COL4A6, COPB1, CPAP, CRIM1, CRYBG3, CTCFL, DCAF15, DCP2, DENND3, DHX38, DLL4, DMBX1, DNMT1, DSP, DSPP, DTNB, EBF2, ECPAS, EDN1, EIF3B, ELOVL4, EMC1, EPHA10, EPS15L1, ERMN, ERP29, FAIM, FAM111B, FAM186B, FAM76A, FAT3, FBN1, FBN3, FHOD3, FNDC4, FOXN1, FOXO3, FZD8, GABPA, GBP4, GCC2, GCFC2, GET1, GGA2, GLIPR1L2, GOLGA4, GOLGA5, GOLGB1, GON4L, GSC, HMGN5, HNRNPUL2, HOMER2, HOXB8, HSPA5, HYCC1, IAPP, IGF2R, INPP5A, INPP5K, IRAG1, JADE1, KAT7, KCNK3, KDM1B, KIF20A, KIF20B, LAMA1, LCN1, LGSN, LMX1B, LRRC4, LRTM3, LTC4S, MAML1, MAP1A, MAP2, MAP3K7CL, MAZ, MCTP1, MECOM, MGAT4D, MLEC, MMP27, MMS22L, MOK, MROH1, MTUS2, MYH16, NBAS, NEB, NEXMIF, NID2, NLGN2, NLRP12, NLRP3, NOSTRIN, NPEPPS, NPHP3, NT5C2, NUDT9, NUFIP1, NUP188, NYAP2, OBSCN, ODR4, OGDHL, OSCP1, PABPC3, PARD3B, PARP1, PDCD11, PDZRN3, PER3, PIEZO2, PLEKHG5, POFUT2, POLR3D, POTEA, PPP1R26, PRDM2, PRDM5, PRKAA2, PRKDC, RAB11FIP2, RAI2, RASSF10, RB1CC1, REV1, REV3L, RNF111, RNF114, RNF169, RNF17, RNF8, ROCK1, RPGRIP1, RPS26, RTN3, RYR3, SACK1A, SACK1F, SALL1, SCN1A, SCUBE2, SENP6, SERPINH1, SETD2, SGO2, SGSM2, SH3KBP1, SHF, SHOC1, SKIDA1, SLAMF1, SLC22A23, SLC39A10, SLC3A2, SPAG5, SPATA31F3, SPATA33, SPATA6L, SPEN, SPMIP5, SPP1, SRRM2, STAG1, STIL, STK10, STX1B, SYNE2, TAB2, TAF8, TBC1D14, TFIP11, TGFB1I1, TGS1, THRAP3, TJP1, TMPRSS11E, TMPRSS7, TOGARAM1, TOMM40L, TOPAZ1, TOPBP1, TOPORS, TRIML2, TTN, TULP3, TUT4, UBN1, UBQLN3, UNC45A, UNC80, USP44, USP48, USP7, VEZF1, VPS35L, WASF3, WDR47, WDR59, WDR97, XRN1, YES1, YIF1B, YME1L1, ZEB2, ZFP36L2, ZFP62, ZFR, ZNF154, ZNF226, ZNF234, ZNF25, ZNF280D, ZNF284, ZNF320, ZNF343, ZNF430, ZNF440, ZNF469, ZNF48, ZNF483, ZNF490, ZNF491, ZNF502, ZNF510, ZNF511, ZNF549, ZNF568, ZNF570, ZNF577, ZNF599, ZNF624, ZNF646, ZNF669, ZNF681, ZNF696, ZNF699, ZNF717, ZNF761, ZNF763, ZNF835, ZNF84, ZNF93, ZSCAN21, ZSCAN32

Column: mmc4.xlsx-Rme1-Gene_names
Genes (468): ABCB1, ABCB6, ACRV1, ACSF3, ACTA1, ACTN3, ACTN4, ADAM8, ADAMTS1, ADAMTS7, ADAMTSL1, ADCY1, ADGRG1, ADGRL1, ADM5, AFDN, AGAP2, AGO3, AKAP11, ALG12, ALKBH6, ALOX5, ALS2, ANKRD11, APIP, ARFGEF1, ARHGAP8, ARNT, ARPC2, ARSI, ASB18, ASH1L, ATP2A3, ATP8B3, ATR, ATRX, BCL9, BEND3, BEX1, BLTP1, BMP10, BMPR2, BOD1L1, BTBD7, C2orf42, C3, C5orf46, C6, CACNA1A, CACNA1B, CANX, CAPRIN1, CAPS, CAST, CBX6, CCDC102B, CCDC177, CCDC185, CCDC62, CCDC81, CCDC86, CCM2L, CCNL2, CCSER2, CCT4, CD300LB, CDC42EP1, CDH11, CDH2, CDKL3, CDR2L, CENPE, CEP112, CFAP57, CFAP91, CGN, CGNL1, CHCHD4, CHRD, CHST12, CHST7, CHTF18, CHTF8, CKAP2L, CLCN5, CLDND2, CLPB, CLUL1, CMBL, CNOT12, CNTRL, COP1, CORIN, CR2, CRACD, CRELD1, CRIP1, CRISP3, CTDP1, CUX1, CYP3A5, CYP4V2, DAZAP1, DBH, DCBLD1, DDX3X, DGKH, DGKK, DHX38, DHX8, DIDO1, DISP3, DLGAP2, DNAJC13, DOK2, E4F1, EDC4, EDIL3, EDN1, EEF2K, EIF3D, EIF4G1, EIF5, ELP3, EML5, EN2, ENAH, EPHA3, EPHB1, EPN1, ESYT1, EXOC6B, FAABTP, FAM50B, FANCC, FANCE, FBRSL1, FBXL13, FBXW7, FLT4, FUBP3, FUS, FZD5, G3BP2, GAS1, GATAD2B, GIGYF2, GIMAP4, GLS, GOLGA6L2, GPSM2, GRHL2, GRID2, GRIN2D, GRM5, GZF1, HEPHL1, HMOX2, HNRNPA2B1, HNRNPH3, HNRNPK, HNRNPUL2, HPS3, HSPB1, HUWE1, IAPP, ICE1, IFT172, IGFBP3, IMMT, INAVA, IQGAP1, IQSEC1, ISM1, ITGA8, ITGBL1, ITPR2, KANK2, KANK3, KCNG2, KCNK4, KCP, KDF1, KHDRBS1, KHSRP, KIAA0825, KIF26B, KIF4A, KIF9, KLHDC7B, KMT2D, KNL1, KRT18, L1CAM, LAMB1, LAMB3, LAMC1, LAMC2, LARGE2, LARP1, LASP1, LECT2, LHFPL6, LOXL3, LRFN2, LRP12, LRTM3, LUC7L2, MAN1B1, MAP1A, MAP1S, MAP3K6, MAP7D1, MARK3, MBLAC1, MCRS1, MDN1, MED12L, MFHAS1, MGA, MIA3, MLH3, MMP17, MMUT, MNS1, MORC3, MOV10, MROH7, MRPS14, MRPS5, MSANTD1, MTSS1, MYCBP2, MYH16, MYH7B, MYO15A, MYO19, MYO1G, MYT1L, MYZAP, NCKAP5L, NCOA5, NDST1, NEB, NECTIN1, NEDD8, NES, NIBAN3, NKX6-1, NLGN2, NOL10, NOSTRIN, NPNT, NRF1, NRIP3, NSRP1, NT5DC2, NTN5, NWD2, NXPE2, NYNRIN, ODAD1, OSCP1, OTUD1, P4HTM, PABPC1, PABPC3, PABPC4, PABPN1, PAIP1, PALM3, PASD1, PCDHGB6, PCOLCE2, PDHB, PEDS1, PGP, PHAX, PIK3CD, PILRA, PLAU, PLB1, PLEC, PLEKHG5, POC1B, POLK, POLR2B, PPHLN1, PPIL4, PPP1R9A, PPP2R2A, PQBP1, PRAMEF1, PRDM1, PRDM10, PRMT2, PRPF38B, PRPF39, PRRC2B, PRRG1, PSMB1, PSMC3IP, PSPC1, PTOV1, PTPRC, PTPRO, PWWP2B, PXDN, QSOX2, RAD9B, RAPGEF2, RASSF3, RASSF4, RBM15, RBM26, RBM27, RBM3, RBM42, RBMY1F, RBPJL, RC3H2, REXO1, RFPL1, RHBDF2, RIMS2, RLF, RNF168, ROBO4, ROCK1, ROCK2, RP1L1, RPAP3, RPGRIP1L, RPS6KA2, RSPH4A, RSPRY1, RTN3, RUFY4, RUNX1T1, SAA4, SACS, SCAF11, SCAMP1, SCN10A, SEMA3B, SEMG2, SESTD1, SFPQ, SH3PXD2A, SHF, SIM1, SIN3A, SIPA1L2, SIX5, SLC17A8, SLC23A3, SLC4A1, SLITRK5, SMNDC1, SOS1, SOX5, SOX6, SP4, SPAG9, SPATA31G1, SPECC1L, SPRED1, SPTAN1, SPTBN4, SREBF2, SRRM2, SRRM5, SRSF1, SRXN1, SSBP3, STIL, STIM1, STK4, STX12, STXBP3, SYNE1, TAF15, TAF7L, TANC2, TDRD15, TDRD3, TENM1, TEX22, THOC2, THRAP3, TMEM114, TNIP2, TNNI1, TOMM70, TP73, TRAM2, TRANK1, TRIM3, TRIM31, TRIOBP, TULP3, TXNRD1, TYRO3, UBN2, UHRF1, UNC13C, USH1G, USP36, UTRN, VARS2, VCP, VPS13D, VWA5B1, WAPL, WDR33, WDR87, WFS1, XRCC5, YLPM1, YTHDC1, ZBTB22, ZBTB35, ZC3H8, ZDBF2, ZDHHC15, ZFHX3, ZFP69, ZFP91, ZFR, ZNF157, ZNF165, ZNF197, ZNF213, ZNF225, ZNF229, ZNF251, ZNF268, ZNF311, ZNF316, ZNF326, ZNF358, ZNF404, ZNF430, ZNF517, ZNF563, ZNF57, ZNF578, ZNF586, ZNF592, ZNF608, ZNF611, ZNF630, ZNF646, ZNF669, ZNF678, ZNF695, ZNF697, ZNF699, ZNF721, ZNF764, ZNF766, ZNF787, ZNF81, ZNF837, ZNF850, ZSCAN20, ZSCAN5C, ZSWIM9

Column: mmc4.xlsx-Rme2-Gene_names
Genes (473): ABCB6, ABLIM1, ABLIM2, ACACA, ADCY1, ADGRL2, ADH6, AGO3, AKAP9, ALG10, ALX1, ALYREF, AMOTL2, ANK2, ANKRD52, ANKRD55, ANXA2, APIP, ARHGEF28, ARHGEF4, ARHGEF6, ARID1A, ASPSCR1, ASXL3, ATG4C, ATP10D, ATP8B4, ATRX, AUTS2, B3GALNT2, BBS5, BCL9, BCLAF1, BMPR2, BOD1L1, BRWD1, C10orf105, C3, C6, CACNA1E, CACNB2, CAMSAP1, CAMTA2, CAND2, CAPRIN1, CBFA2T2, CBFB, CBX7, CCL21, CCM2L, CCNC, CCT7, CD300LB, CDR2, CENPF, CEP112, CEP295, CEP85, CEP97, CETP, CFAP43, CFAP57, CFAP65, CFAP91, CHD6, CHGB, CHTF8, CLDND2, CLTCL1, CLVS1, CNBP, COG2, COL4A6, COL6A6, CPAP, CPED1, CPSF2, CRAMP1, CRIM1, CRY2, CST1, CTNNB1, CWC22, CWF19L2, CYB5R2, CYP2R1, DAG1, DCAKD, DCPH1, DDX3X, DEFA5, DEFB107A, DEGS1, DHX16, DHX38, DHX9, DIDO1, DLK2, DNAH10, DNAH9, DNAJC7, DOCK2, DRC4, DRC8, DST, DYNC1H1, E4F1, EEF2K, EFCAB8, EIF3D, EIF3I, EIF4B, EIF4H, ELP3, EPCAM, EPGN, EPHA8, EPPIN, EPS8L3, ERCC6L2, EWSR1, EXOC6B, FAABTP, FAM135B, FAM50B, FAM81A, FAT3, FAXDC2, FBXW10, FER1L5, FGD1, FHDC1, FIGNL1, FKBP15, FKBP4, FLT4, FOXN3, FRMPD3, FUBP1, FUS, G3BP1, GAR1, GBP4, GCM2, GFER, GIGYF2, GMCL2, GON4L, GPATCH1, GPM6B, GPR37L1, GPSM2, GRSF1, GSPT2, HCLS1, HIVEP3, HJURP, HNRNPA0, HNRNPA1, HNRNPA2B1, HNRNPA3, HNRNPAB, HNRNPD, HNRNPDL, HNRNPH3, HNRNPK, HNRNPR, HNRNPU, HNRNPUL1, HNRNPUL2, HOMER3, HUWE1, IL20, ILF3, INA, INSR, IQCF1, IQGAP1, IRS1, ISM1, IWS1, KCNG2, KCNK10, KCP, KDF1, KDM2B, KHDRBS1, KHSRP, KIAA2012, KIF1C, KIF21B, KIF26B, KIF6, KIF7, KMT2A, KNDC1, KNG1, KPNA2, KRT18, KRTAP13-4, KSR1, L1TD1, LAMA5, LARP4B, LAS1L, LASP1, LIPG, LMNB2, LMO7, LPAR3, LRP2, LSM14A, LTAP1, MAML2, MAMLD1, MAP3K10, MAP3K7CL, MAP7D3, MARVELD3, MBLAC1, MCOLN1, MCTP1, MDN1, MED12, MIA3, MINAR1, MON2, MOV10, MPLKIP, MRPS23, MTSS1, MYCT1, MYH16, MYO19, MYO6, MYOF, MYZAP, MZF1, NAB2, NASP, NCOA2, NCOA5, NECTIN1, NELL2, NFKBIL1, NLRP13, NOC2L, NPHP3, NPNT, NRCAM, NRF1, NRXN1, NSD3, NTN5, NUCLEOLIN, NUDT7, NUP188, NWD1, NXPH3, NYNRIN, ODAD1, ODF2, OR6A2, P4HA3, PABPC1, PABPC4, PABPN1, PACRGL, PAEP, PAIP1, PASD1, PCDHGA5, PCDHGB7, PCF11, PER3, PGM3, PICALM, PLD1, PLEKHA6, PLS1, PNO1, PPFIA1, PPIG, PPIL4, PPP1R10, PPP4R1, PRDM10, PRDM15, PRDM16, PRELP, PRICKLE2, PROZ, PRPF38B, PRR18, PRRC2A, PYGO2, QKI, R3HCC1, RAB1B, RABGEF1, RANBP2, RAPH1, RBM10, RBM22, RBM27, RBM7, RBMX2, RBMXL3, RBMY1F, RBP5, RCOR3, RFC1, RFX5, RFX8, RIC1, RIMS2, RNF213, RNF216, ROBO4, RPS2, RPS21, RPTN, RSF1, RWDD2A, SAA4, SCN10A, SCN8A, SCNN1G, SCUBE2, SDC1, SDHA, SEMG2, SENP5, SERPINA5, SFPQ, SFSWAP, SGSM2, SH3RF1, SHROOM4, SIX5, SLC17A8, SMARCB1, SMARCD1, SMARCD2, SMC3, SMTN, SNRNP70, SNRPB, SNUPN, SNX12, SNX32, SON, SOS1, SP4, SPATA13, SPATA31F1, SPDYE5, SPEN, SPHKAP, SPTAN1, SRCIN1, SRRM5, SRSF1, SRXN1, SSTR2, ST18, STK33, STX12, STX1B, SUFU, SUPT5H, SYCP2L, SYMPK, SYNCRIP, SYNGAP1, TAF1, TAF15, TAF7L, TAF8, TASOR, TBC1D16, TBX1, TCEAL4, TCHH, TDP1, TDRD3, TFG, THRAP3, TICRR, TLE3, TLL2, TMEM132D, TMEM132E, TMEM214, TNFSF10, TNIP2, TOPORS, TRA2B, TREX2, TRIM23, TRIM41, TRIP10, TSGA10, TSLIG1, TSLIG3A, TSLIG3B, TTC21B, TTN, TUBGCP3, TUSC1, UBE2G1, UBN1, UNC13C, USP24, USP48, UST, VPS37C, VWA5B1, WASHC5, WDR33, WIPF1, WNK3, WT1, XKR4, XKR8, YLPM1, ZBTB12, ZBTB22, ZBTB38, ZBTB48, ZC3H13, ZC3H6, ZCCHC24, ZDHHC15, ZFHX3, ZGRF1, ZKSCAN8, ZMYM2, ZNF213, ZNF284, ZNF320, ZNF326, ZNF343, ZNF347, ZNF407, ZNF439, ZNF460, ZNF469, ZNF480, ZNF483, ZNF496, ZNF517, ZNF555, ZNF565, ZNF570, ZNF624, ZNF629, ZNF674, ZNF678, ZNF683, ZNF711, ZNF717, ZNF738, ZNF761, ZNF775, ZNF79, ZNF8, ZNF835, ZNF850, ZSCAN21, ZSCAN5A, ZSWIM4, ZSWIM9
